Paper: PMC10128503
Source: Rummagene, which extracts columns of genes from supplementary tables. Genes are given as human symbols even where the study used another organism, and not in the table's order.

Column: IPHB_61_2200787.nxml--Name
Caption: (FAK), PIK3CA, PIK3CB, PIK3CD, IGF1R, INSR, AR, GSK3B, BCL2L1, MAPK10, BAD, PDPK1 and AKT2 (**Table 1**)  Degree, Betweenness and Closeness-Centrality values of each targetPIK3CAPIK3CBPIK3CDMTORAKT2ERBBPDPK1GSK3BIGF1RMCL1INSRARBCL2L1PTK2BADMMP9MAPK10MMP2
Genes (18): PIK3CB, MTOR, PTK2, PDPK1, INSR, BCL2L1, AR, IGF1R, BAD, MAPK10, EGFR, GSK3B, MMP2, PIK3CD, AKT2, MMP9, MCL1, PIK3CA
